Paper: PMC3928642
Source: Rummagene, which extracts columns of genes from supplementary tables. Genes are given as human symbols even where the study used another organism, and not in the table's order.

Column: 1758-2946-5-50.nxml--Unnamed_0
Genes (6): ACHE, ADA, DHFR, PPARA, PTGS2, TKT
